Source: Rummagene, which extracts columns of genes from supplementary tables. Genes are given as human symbols even where the study used another organism, and not in the table's order.

Genes (5): SEC23A, AMDHD1, GC, CYP2R1, NADSYN1
Column: DataSheet_1.docx-1-Gene; DataSheet_1.docx-2-Variable
Caption: (Integrated DNA Technologies) per manufacturers protocols using the forward and reverse primers shown in **Supplemental Table S1**  Click here for additional data file

Paper: PMC9205604
